Paper: PMC11749665 (part 2 of 8)
Source: Rummagene, which extracts columns of genes from supplementary tables. Genes are given as human symbols even where the study used another organism, and not in the table's order.

Column: lnac037_suppl_Supplementary_Table_S3.xlsx-scMarker-Fibroblast_MFAP5_high
Genes (1954): AACS, AADACL2, ABCA1, ABCA10, ABCA6, ABCA8, ABCA9, ABCC2, ABCC9, ABI1, ABI3BP, ABL1, ABLIM1, ACACB, ACAP2, ACBD3, ACCS, ACE, ACIN1, ACKR3, ACKR4, ACLY, ACOX1, ACSL1, ACSL3, ACSL4, ACTB, ACTR10, ACTR2, ACVR1, ACVRL1, ADAM33, ADAM9, ADAMTS1, ADAMTS15, ADAMTS16, ADAMTS2, ADAMTS5, ADAMTSL1, ADAMTSL3, ADAMTSL4, ADAR, ADCY3, ADCY7, ADD1, ADD3, ADGRA2, ADGRD1, ADGRG2, ADH1B, ADH1C, ADH5, ADI1, ADIRF, ADPGK, AEBP1, AFAP1, AFF1, AGFG1, AGGF1, AGPAT1, AGPS, AGTR1, AGTRAP, AHCTF1, AHCYL1, AHI1, AHNAK, AHNAK2, AHR, AIF1L, AK3, AKAP11, AKAP12, AKAP13, AKAP19, AKAP9, AKR1C1, AKR1C2, AKR1C3, ALDH1A1, ALDH1A3, ALDH1L2, ALDH3A2, ALDH6A1, ALDH9A1, ALOX5AP, AMFR, AMMECR1, AMOTL2, AMPH, ANG, ANGPT1, ANGPTL1, ANGPTL2, ANGPTL5, ANK2, ANKFY1, ANKIB1, ANKRD12, ANKRD13A, ANKRD17, ANKRD28, ANO6, ANOS1, ANPEP, ANTXR1, ANTXR2, ANXA1, ANXA11, ANXA2, ANXA3, ANXA4, ANXA5, ANXA6, ANXA7, AOX1, AP2B1, AP3S1, APBB1IP, APBB2, APCDD1, APLP2, APOBEC3C, APOD, APOL1, APOL2, APOL3, APOL4, APOL6, APP, APPBP2, APPL2, AR, ARAP1, ARB2A, ARCN1, ARFIP1, ARGLU1, ARHGAP1, ARHGAP10, ARHGAP12, ARHGAP18, ARHGAP21, ARHGEF12, ARHGEF3, ARHGEF6, ARID1A, ARID1B, ARID5B, ARL2, ARL2BP, ARL6IP5, ARMCX3, ARNT, ARPC1B, ARPC4, ARPC5, ASAH1, ASAP2, ASAP3, ASB13, ASH1L, ASPA, ASPH, ASPN, ATF2, ATF7, ATG13, ATL3, ATM, ATMIN, ATOSA, ATP11A, ATP1A1, ATP2B1, ATP2B4, ATP2C1, ATP5F1E, ATP6AP2, ATP6V0E1, ATRX, ATXN10, AUTS2, AXIN2, AXL, AZI2, AZIN1, B2M, B4GALT1, BASP1, BBS10, BCAT1, BCL2A1, BCL6, BCLAF1, BECN1, BGN, BICC1, BICD2, BIN1, BLOC1S1, BLOC1S6, BLTP1, BMERB1, BMI1, BMP1, BMP4, BMP8B, BMPR1A, BMPR2, BNC2, BNIP2, BOC, BOD1L1, BORCS7, BPNT2, BPTF, BRD2, BRI3, BROX, BTN3A1, BTN3A2, BTN3A3, BZW1, C12orf75, C14orf132, C15orf61, C16orf89, C17orf58, C19orf12, C1GALT1C1, C1QTNF3, C1R, C1RL, C1S, C1orf21, C2, C3, C5orf15, C6orf120, C6orf62, C6orf89, CAB39, CAB39L, CACHD1, CACNA2D1, CACUL1, CADM3, CALCOCO2, CALD1, CALHM2, CALR, CALU, CAMK1D, CAMK2D, CAMKK2, CAMP, CANX, CAP1, CAPN2, CAPNS1, CAPRIN1, CAPZB, CARD6, CARD8, CARMIL1, CASP4, CAST, CAT, CAVIN1, CBLB, CBR3, CBR4, CCAR1, CCDC50, CCDC6, CCDC80, CCDC90B, CCL26, CCN1, CCN2, CCN5, CCNDBP1, CCNG1, CCNG2, CCNI, CCNY, CCPG1, CCSER2, CCZ1, CD109, CD164, CD24, CD248, CD276, CD302, CD34, CD46, CD47, CD55, CD59, CD63, CD70, CD81, CD99, CD99L2, CDA, CDC14B, CDC16, CDC27, CDC42, CDC42BPA, CDC42BPB, CDC50A, CDC5L, CDIPT, CDK14, CDKN1B, CDKN2B, CDON, CEBPD, CELF1, CELF2, CEP126, CEP350, CERS2, CFD, CFH, CFI, CFLAR, CGGBP1, CHD9, CHL1, CHMP3, CHPT1, CHRDL1, CHST7, CHTF8, CHURC1, CILK1, CILP, CIRSR, CITED2, CKLF, CLCN3, CLDN11, CLEC3B, CLEC4E, CLIC2, CLIC4, CLIP1, CLIP4, CLK1, CLN5, CLOCK, CLSTN1, CLTC, CLU, CMPK1, CMTM2, CMTM3, CNOT12, CNOT8, CNTN4, CNTNAP1, COBLL1, COL12A1, COL14A1, COL16A1, COL18A1, COL1A1, COL1A2, COL3A1, COL5A1, COL5A2, COL6A1, COL6A2, COL6A3, COLEC12, COLGALT2, COMMD8, COPA, COPB1, COPG1, COPZ2, CORO2B, COTL1, COX7A1, CPB1, CPD, CPE, CPED1, CPNE3, CPQ, CPSF7, CPVL, CPXM1, CPXM2, CREB5, CREBBP, CREBL2, CREBRF, CREG1, CRELD1, CRISPLD2, CRK, CRLS1, CRTAP, CSAD, CSDE1, CSF1, CSF3R, CSNK1G3, CSRNP2, CST3, CSTA, CTBP1, CTBS, CTDNEP1, CTDSP1, CTDSP2, CTDSPL, CTNNA1, CTNNB1, CTNND1, CTSA, CTSB, CTSD, CTSF, CTSH, CTSK, CTSO, CTSS, CTSZ, CTTN, CTTNBP2, CUL4A, CUL4B, CUL5, CUTC, CUX1, CXCL12, CXCL14, CXCR2, CYB561, CYB5A, CYB5D2, CYB5R3, CYBA, CYBRD1, CYFIP1, CYP1B1, CYP2U1, CYP4B1, CYP4V2, CYTH3, CZIB, DAB2, DAD1, DAZAP2, DBI, DBN1, DCAF10, DCAF6, DCAF8, DCBLD2, DCLK1, DCN, DCTN4, DDB1, DDIT4, DDR2, DDX17, DDX3X, DDX3Y, DDX42, DDX5, DDX60L, DEFA3, DEFA4, DENND4C, DENND6A, DEPP1, DERL1, DFFA, DHRS3, DICER1, DIPK1A, DISP1, DKK1, DLC1, DLD, DMTF1, DNAJB14, DNAJC10, DNAJC13, DNAJC3, DNM1, DOCK11, DOCK4, DPP4, DPP8, DPT, DPY19L3, DPY19L4, DPYD, DPYSL2, DPYSL3, DR1, DSE, DST, DTX3L, DUSP1, DUSP22, DYNC1H1, DYNLL1, DZIP1, EBF1, EBF2, EBF3, ECHDC1, ECHDC2, ECM1, ECM2, ECPAS, EDEM3, EEA1, EEF2K, EEIG2, EFCAB14, EFEMP1, EFHD1, EFR3A, EFS, EGFR, EGR1, EHBP1, EHD2, EID1, EIF2AK2, EIF4EBP2, EIF4G2, ELANE, ELAVL1, ELF1, ELF2, ELMO1, ELN, EMB, EMILIN2, EML1, ENPEP, ENTPD4, EPB41L2, EPB41L3, EPDR1, EPHX1, EPRS1, EPS15, EPS8, ERAP2, ERBIN, ERGIC1, ERLEC1, ERLIN1, ERLIN2, ERRFI1, ESYT2, EVA1C, EVI5, EXOC1, EXOC4, EXOC5, EXT1, EXT2, EYA2, EZH1, F10, F3, FABP3, FAF2, FAM114A1, FAM120A, FAM13A, FAM149B1, FAM168B, FAM171A1, FAM20A, FAM20B, FAM3C, FAM76A, FAM8A1, FAR1, FAT4, FAXDC2, FBLN1, FBLN2, FBLN5, FBN1, FBXL3, FBXL5, FBXL7, FBXW2, FCGR3B, FCGRT, FEM1B, FEM1C, FER, FERMT2, FEZ1, FGD4, FGD5, FGF9, FGFR1, FHIP2A, FHL1, FHOD3, FIGN, FILIP1, FILIP1L, FKBP14, FKBP1A, FKBP5, FKBP9, FLCN, FLOT1, FLRT2, FMNL2, FN1, FNDC3A, FNDC3B, FNIP1, FOS, FOSL2, FOXN3, FOXO1, FOXO3, FOXP1, FPR1, FRMD6, FSTL1, FTH1, FTL, FUBP3, FUCA2, FUT8, FYN, FYRD1, G0S2, G6PD, GAA, GAB1, GABARAPL2, GABPA, GABRE, GALC, GALNT1, GALNT10, GALNT11, GALNT12, GALNT15, GALNT16, GANAB, GAS1, GAS7, GASK1A, GASK1B, GATA6, GATAD1, GBE1, GBP3, GCA, GCC2, GDI2, GFPT1, GFPT2, GFRA1, GHR, GINM1, GLG1, GLI3, GLIPR1, GLIPR2, GLS, GLT8D1, GLT8D2, GLTP, GLUD1, GLUL, GLYR1, GMFG, GNA12, GNAI2, GNAQ, GNAS, GNB1, GNB2, GNG11, GNG12, GNS, GOLGA2, GOLGA3, GOLGA4, GOLIM4, GOLM1, GOLM2, GOLPH3, GOPC, GPC3, GPC6, GPNMB, GPR107, GPRC5B, GPSM2, GPX3, GPX4, GPX8, GRB10, GREB1L, GRINA, GRK5, GRN, GSN, GSTM3, GSTM5, GTF2A1, GUCY1A2, GULP1, GUSB, GXYLT2, GYG1, H2AJ, H6PD, HDAC4, HDAC7, HDLBP, HEATR5A, HECTD1, HEG1, HERC4, HERPUD2, HEXA, HEXB, HEXIM1, HGSNAT, HIPK3, HLA-A, HLA-B, HLA-C, HLA-E, HLF, HM13, HMCN1, HNMT, HNRNPF, HNRNPH1, HNRNPH2, HNRNPL, HNRNPU, HNRNPUL1, HNRNPUL2, HOOK3, HP, HP1BP3, HS6ST1, HSD17B11, HSD17B12, HSD17B4, HSD3B7, HSP90AA1, HSP90B1, HSPG2, HTRA1, HTRA3, IARS2, ICMT, IDS, IFI16, IFI27, IFI27L2, IFI35, IFI44, IFI44L, IFI6, IFIT1, IFIT3, IFITM1, IFITM2, IFITM3, IFNAR1, IFNGR1, IFNGR2, IGF1, IGF2R, IGFBP3, IGFBP4, IGFBP5, IGFBP6, IGFBP7, IL13RA1, IL15RA, IL17D, IL17RA, IL17RD, IL1R1, IL32, IL33, IL4R, IL6ST, IMPA1, INMT, INPP1, INTS3, INTS6, IQGAP1, IQSEC1, IRAK3, IREB2, IRF2BP2, IRS2, ISLR, ISM1, ITFG1, ITGA11, ITGAV, ITGB5, ITIH5, ITLN1, ITM2A, ITM2B, ITPR3, ITSN2, JADE1, JAG1, JAK1, JAZF1, JCAD, JDP2, KANK1, KANSL1, KAT6A, KCNAB1, KCNJ16, KCNT2, KCTD16, KCTD2, KCTD3, KCTD9, KDELR2, KDM3B, KDM5A, KDM5D, KDSR, KHDRBS1, KHDRBS3, KIAA0930, KIDINS220, KIFBP, KITLG, KLF12, KLF13, KLF15, KLF4, KLF7, KLF9, KLHL20, KLHL36, KLHL4, KLHL9, KMT2A, KMT2C, KMT5B, KPNB1, KRCC1, KREMEN1, KRR1, KRT10, KRTCAP2, LAMA2, LAMA3, LAMA4, LAMB1, LAMB2, LAMC1, LAMP1, LAMP2, LAMTOR4, LAPTM4A, LARP1, LASP1, LATS1, LATS2, LCN2, LCP1, LDAF1, LENG8, LEPR, LEPROT, LGALS3BP, LGR4, LHFPL6, LIFR, LIMA1, LIMCH1, LIPA, LMAN1, LMBRD1, LMO3, LNPEP, LNPK, LONP2, LONRF1, LOX, LOXL1, LPAR1, LPIN1, LPP, LRCH3, LRIG3, LRP1, LRP10, LRP11, LRP6, LRRC17, LRRC58, LRRK2, LRRN4CL, LSP1, LST1, LTBP1, LTBP2, LTBP3, LTBP4, LTBR, LTF, LTN1, LUC7L3, LUM, LVRN, LY6E, LY96, LYRM1, LYRM7, LYZ, MACF1, MAF, MAFB, MAGT1, MAMDC2, MAN1A1, MAN1A2, MAN1C1, MAN2A1, MAN2B2, MANBA, MAOA, MAP1B, MAP1LC3C, MAP3K2, MAP3K6, MAP3K7, MAP7D3, MAPK1, MAPK14, MARCHF3, MARCKS, MARF1, MARK3, MARVELD1, MAST4, MATR3, MAVS, MBD2, MBNL1, MBNL2, MBP, MBTPS1, MCFD2, MCL1, MCMBP, MCUB, MED13, MED13L, MEDAG, METRNL, METTL13, MFAP4, MFAP5, MFGE8, MFSD1, MGAT1, MGAT2, MGP, MGST1, MICU2, MID1, MIER1, MIGA1, MIMS2, MINDY2, MITF, MKLN1, MKNK1, MKNK2, MKRN1, MLEC, MMD, MMP14, MMP19, MMP2, MNDA, MOB1A, MON2, MORF4L1, MPHOSPH8, MPO, MPZL1, MR1, MRC2, MRFAP1, MRTFA, MSL1, MT1A, MT1E, MT1G, MT1M, MT1X, MT2A, MTDH, MTLN, MTPN, MTSS1, MTURN, MTUS1, MVP, MX2, MXD4, MXRA5, MXRA8, MYCBP2, MYL12B, MYLIP, MYO1C, MYO9A, MYOC, MYOF, N4BP2L2, NAAA, NABP1, NAMPT, NARS1, NAV1, NBL1, NBN, NBR1, NCKAP1, NCOA1, NCOA2, NCOA4, NCOA7, NCOR2, NCSTN, NDFIP1, NDN, NDRG1, NDST1, NEGR1, NEK7, NEK9, NEMF, NENF, NEXN, NF1, NFE2L1, NFE2L2, NFIA, NFIB, NFIC, NFIX, NFKBIZ, NFYB, NHSL1, NIBAN1, NID1, NIN, NINJ2, NIPAL2, NIPBL, NKTR, NNMT, NOL8, NOTCH2, NOVA1, NOX4, NPEPPS, NPHP3, NPR1, NPTN, NQO1, NQO2, NR1D2, NR2C2, NR3C1, NRP1, NSD3, NSMCE1, NT5E, NTAN1, NTM, NTN4, NTRK2, NUCB1, NUCKS1, NUDT16, NUDT21, NUMB, NUP133, NUPR1, NXF1, OAF, OAT, OAZ1, OCIAD1, ODF2L, OGA, OGDH, OGFRL1, OGN, OGT, OLFML1, OLFML2A, OLFML2B, OLFML3, OMD, OPTN, ORAI3, OS9, OSBPL1A, OSBPL8, OSMR, OSR1, OSR2, OSTM1, OTUD5, OXR1, P4HA2, P4HB, PABPN1, PAFAH1B2, PAK3, PALLD, PALM, PAM, PAMR1, PAPLN, PAPSS2, PARP14, PARP9, PARVA, PBX1, PBX3, PCBP1, PCBP2, PCF11, PCM1, PCMTD1, PCMTD2, PCNP, PCNX2, PCOLCE, PCOLCE2, PCSK5, PCSK6, PCYOX1, PDCD4, PDCD6IP, PDE1C, PDGFD, PDGFRA, PDGFRB, PDGFRL, PDIA3, PDIA4, PDK4, PDLIM1, PDP1, PDPN, PDS5A, PDZRN3, PER1, PER3, PGD, PGRMC1, PGRMC2, PHC2, PHC3, PHF11, PHF20L1, PHIP, PHKB, PHLDB1, PHLDB2, PHYKPL, PI16, PIAS1, PICALM, PID1, PIGK, PIGT, PIK3CA, PIK3R1, PIP4K2A, PIP4P2, PIR, PJA2, PKD2, PLA2G2A, PLA2G5, PLAAT3, PLAAT4, PLAC9, PLAGL1, PLAT, PLBD1, PLBD2, PLCB1, PLEKHA1, PLEKHA2, PLEKHA3, PLEKHA5, PLEKHF1, PLEKHO2, PLPP1, PLPP3, PLSCR1, PLSCR4, PLTP, PLXDC1, PLXDC2, PLXNA1, PLXNC1, PMP22, PNISR, PNRC1, PODN, POFUT4, POGLUT3, POLG2, POLK, POLR2A, POLR2L, PPA1, PPIC, PPIG, PPIP5K2, PPM1A, PPM1B, PPP1CB, PPP1CC, PPP1R12A, PPP2CB, PPP2R2A, PPP2R5E, PPP3CA, PPP3CB, PPP4R3A, PPP4R3B, PPT1, PRCP, PRDM2, PRELP, PREPL, PRG4, PRICKLE2, PRIMA1, PRKAA1, PRKAR1A, PRKD3, PRKDC, PRNP, PROCR, PROS1, PRPF8, PRRC1, PRRC2B, PRRC2C, PRRG3, PRRX1, PRSS23, PSAP, PSD3, PSIP1, PSMB4, PSMB8, PSMB9, PSMC5, PTAR1, PTEN, PTGFRN, PTGIS, PTGS1, PTH2R, PTP4A2, PTPN12, PTPN13, PTPN18, PTPN21, PTPN9, PTPRA, PTPRC, PTPRD, PTPRG, PTTG1IP, PUM1, PUM2, PURA, PURB, PXDC1, PXDNL, PXN, PXYLP1, PYURF, QKI, RAB10, RAB11FIP2, RAB12, RAB14, RAB1B, RAB22A, RAB23, RAB28, RAB2A, RAB30, RAB32, RAB3GAP1, RAB5B, RAB6A, RAB8B, RABEP1, RAC1, RAD21, RAD23B, RAD50, RAI2, RALGPS2, RAMP2, RAP1A, RARRES1, RASA1, RASA3, RASSF2, RASSF4, RB1CC1, RBBP6, RBL2, RBM26, RBM39, RBM5, RBMS1, RBMS3, RBPJ, RBPMS, RBSN, RC3H2, RCN1, RCOR3, RDH10, RDH11, RDH14, RECK, RECQL, REEP3, RERE, REV1, REV3L, REXO2, RFTN1, RFTN2, RGL1, RGMA, RHOA, RHOB, RHOBTB3, RHOQ, RHOU, RIOK3, RIPOR2, RIPOR3, RNASEH2C, RNF103, RNF11, RNF115, RNF13, RNF130, RNF146, RNF149, RNF170, RNF187, RNF19A, RNF213, RNF38, RNH1, ROBO1, ROBO3, ROCK1, ROCK2, RORA, RPLP0, RPN1, RPN2, RPS27L, RPS4Y1, RRAGA, RRAS, RRAS2, RRBP1, RSRP1, RTN3, RTN4, RUFY3, RUNX1T1, S100A10, S100A11, S100A12, S100A13, S100A4, S100A6, S100A8, S100A9, S100P, SAMD4B, SAMD8, SAMD9L, SAMHD1, SAMSN1, SAR1A, SARAF, SASH1, SAV1, SBF2, SCAF11, SCAMP2, SCARA3, SCARA5, SCARB2, SCP2, SCPEP1, SCRG1, SCRN1, SDC2, SDCBP, SDK1, SEC22C, SEC23A, SEC24D, SEC31A, SEC61A1, SEC62, SEC63, SEL1L, SELENBP1, SELENOF, SELENON, SELENOP, SELENOS, SELL, SEMA3B, SEMA3C, SENP2, SENP6, SEPTIN10, SEPTIN11, SEPTIN8, SERF2, SERINC1, SERINC3, SERPINA3, SERPINB1, SERPINF1, SERPING1, SERPINH1, SESN1, SESN3, SESTD1, SETD7, SETX, SF3B1, SFPQ, SFRP1, SFRP2, SFRP4, SFT2D1, SFT2D2, SGCE, SGMS1, SH3BGRL3, SH3BP5, SH3D19, SH3GLB1, SH3KBP1, SH3PXD2B, SHFL, SHISA5, SHOC2, SIDT2, SIRPA, SIRT1, SIX2, SKAP2, SKIC3, SLC12A6, SLC15A4, SLC19A2, SLC25A36, SLC25A43, SLC25A46, SLC2A10, SLC30A1, SLC30A5, SLC30A7, SLC30A9, SLC35A3, SLC35F6, SLC37A3, SLC38A2, SLC39A6, SLC39A9, SLC41A2, SLC43A3, SLC44A1, SLC4A4, SLC66A3, SLC71A2, SLC7A6, SLC7A8, SLC9A9, SLC9D1, SLCO3A1, SLFN11, SLFN5, SLIT2, SLITRK4, SLPI, SLU7, SMAD3, SMAD4, SMAD5, SMAP2, SMARCA2, SMARCD2, SMARCE1, SMCHD1, SMG1, SMG6, SMIM14, SMIM19, SMOC2, SMU1, SMURF2, SNAI2, SNAP23, SNCAIP, SNED1, SNTB2, SNX1, SNX14, SNX18, SNX19, SNX2, SNX21, SNX3, SNX33, SNX9, SOAT1, SOBP, SORL1, SOS2, SOX13, SP1, SP100, SP3, SPAG9, SPARC, SPARCL1, SPART, SPATA6, SPG11, SPOCK1, SPOP, SPPL2A, SPPL3, SPRED1, SPRED2, SPRR2F, SPRY1, SPRY2, SPRYD3, SPTAN1, SPTBN1, SREBF1, SREK1, SREK1IP1, SRGAP1, SRGN, SRI, SRP72, SRPX, SRPX2, SRRM2, SRSF11, SRSF3, SRSF5, SRSF6, SRSF7, SSBP2, SSC5D, SSH2, SSPN, SSR1, SSR3, ST3GAL1, STAG1, STAG2, STAM2, STAT1, STAT2, STAT3, STAT6, STEAP4, STIM1, STK17B, STK24, STK3, STK32B, STK38, STMP1, STOM, STRN3, STT3B, STX12, STX16, STX2, STX7, STXBP3, STXBP6, SUCLG2, SUCO, SULF1, SULF2, SUMF1, SUMO3, SUN1, SUPT7L, SURF4, SVBP, SVEP1, SVIL, SWAP70, SYNE1, SYNE2, SYNE3, SYNPO2, SYTL4, TACC1, TALDO1, TAOK1, TAPBP, TASOR, TASOR2, TBC1D12, TBC1D16, TBC1D5, TBL1XR1, TC2N, TCF4, TCF7L2, TEAD1, TEF, TENT2, TEX261, TFDP1, TFE3, TFPI, TGFBR2, TGFBR3, TGOLN2, THAP12, THBD, THBS2, THOC2, THOC7, THRB, THUMPD1, THY1, TIAL1, TIMP1, TIMP2, TIMP3, TK2, TLE5, TLR3, TLR4, TLR5, TM2D1, TM9SF2, TM9SF3, TMBIM1, TMBIM4, TMBIM6, TMED10, TMED2, TMED7, TMEM106B, TMEM106C, TMEM109, TMEM123, TMEM131, TMEM140, TMEM176A, TMEM176B, TMEM204, TMEM214, TMEM230, TMEM245, TMEM248, TMEM255A, TMEM263, TMEM35A, TMEM43, TMEM50A, TMEM50B, TMEM59, TMEM87A, TMF1, TMOD2, TMOD3, TMSB10, TMSB4X, TMT1A, TMTC1, TMTC3, TMX3, TMX4, TNFAIP2, TNFRSF1A, TNFRSF21, TNFSF10, TNFSF13B, TNFSF14, TNKS2, TNNT3, TNPO1, TNRC6A, TNRC6B, TNS2, TOB1, TOMM70, TOP2B, TOR1AIP1, TOR1AIP2, TP53I11, TPM3, TPP1, TPR, TPRG1L, TPST1, TPT1, TRA2A, TRA2B, TRAM1, TRAM2, TRAPPC11, TRERF1, TRIM2, TRIM22, TRIM25, TRIM56, TRIM69, TRIM8, TRIO, TRIOBP, TRIP10, TRIP11, TRIP12, TRPC1, TRPM7, TSC22D3, TSHZ2, TSKU, TSN, TSNAX, TSPAN31, TSPAN4, TSPYL1, TTC14, TTC17, TTC28, TTC3, TUB, TUBA1B, TUBB, TUG1, TWF1, TXNDC15, TXNIP, UAP1, UBA1, UBC, UBE2B, UBE2G2, UBE2J1, UBE2K, UBE2L6, UBE2Q1, UBE2Q2, UBE2Z, UBE3A, UBE3C, UBE4A, UBL3, UBQLN2, UBR2, UBTD2, UBXN4, UEVLD, UFL1, UGDH, UGGT1, UGP2, UHMK1, UPF3A, URI1, USO1, USP10, USP22, USP33, USP46, USP53, USP54, USP8, UST, UTRN, VAMP3, VAMP5, VAMP7, VASH2, VAT1, VCAN, VEGFB, VEGFC, VEGFD, VEZF1, VGLL3, VIM, VIT, VMA22, VPS13B, VPS13C, VPS35, VPS4B, VSIR, VTI1B, WAC, WAPL, WASF1, WASF2, WASF3, WASHC3, WASHC4, WASHC5, WASL, WBP1L, WBP4, WDFY2, WDFY3, WDR11, WDR26, WDR82, WIPF1, WIPF2, WIPI1, WLS, WNK1, WNT5A, WSB2, XAF1, XBP1, XG, XIAP, XPNPEP2, XPO1, XRN1, YBX1, YBX3, YIPF4, YIPF5, YIPF6, YME1L1, YPEL2, YPEL3, YTHDF3, YWHAB, YWHAH, YWHAQ, YY1, ZBTB16, ZBTB20, ZBTB38, ZBTB4, ZBTB44, ZBTB8A, ZC3H11A, ZC3HAV1, ZCCHC24, ZDHHC17, ZDHHC3, ZDHHC7, ZEB1, ZEB2, ZFAND5, ZFHX3, ZFHX4, ZFP36L1, ZFP36L2, ZFPM2, ZFR, ZFY, ZFYVE21, ZHX1, ZHX3, ZKSCAN1, ZMAT3, ZMPSTE24, ZMYM4, ZMYND11, ZMYND8, ZNF106, ZNF148, ZNF217, ZNF25, ZNF280D, ZNF302, ZNF423, ZNF451, ZNF518B, ZNF521, ZNF638, ZNF655, ZNF664, ZNF83, ZRANB2, ZYG11B, ZYX

Column: lnac037_suppl_Supplementary_Table_S3.xlsx-scMarker-Fibroblast_APOD_high
Genes (1503): A2M, ABCA10, ABCA3, ABCA6, ABCA8, ABCA9, ABCB5, ABHD14B, ABI3, ABI3BP, ABLIM3, ABRAXAS1, ACADL, ACKR1, ACP5, ACSL5, ACSM3, ACSM5, ACVR2A, ADA2, ADAMDEC1, ADAMTS1, ADAMTS8, ADAMTSL2, ADARB1, ADCY4, ADGRF5, ADGRG4, ADGRL4, ADH1B, ADH1C, ADHFE1, ADIPOQ, ADIRF, ADM, ADM5, ADRB1, ADRB2, AGER, AGR3, AGT, AHCYL2, AHNAK, AHR, AK7, AKAP14, AKR1C3, ALDH1A1, ALDH2, ALDOB, ALG14, ALOX15B, ALOX5, ALPK1, AMIGO2, AMY2A, AMY2B, ANG, ANGPT1, ANGPT4, ANGPTL5, ANK2, ANKRD29, ANKRD35, ANKRD65, ANO9, ANTXR2, ANXA1, ANXA2R, AOC3, AP4S1, APOBEC3C, APOBEC3G, APOBEC4, APOBR, APOD, APOL1, APOL6, AQP1, AQP3, AQP4, AR, ARHGAP12, ARHGAP15, ARHGAP20, ARHGAP25, ARHGAP4, ARHGAP45, ARHGDIB, ARHGEF15, ARHGEF28, ARL17A, ARL6IP5, ARMH1, ARRB1, ART4, ARVCF, ASPA, ASRGL1, ATF3, ATG4A, ATOH8, ATP13A4, ATP2C2, ATP6V0E1, ATP8A1, ATP8B4, ATRAID, AVIL, AVPR2, B2M, B3GNT7, BATF2, BDH2, BHLHE41, BHMT2, BICDL2, BIN2, BIRC3, BLVRB, BMPER, BPI, BST2, BTF3, BTG2, BTK, BTNL9, C11orf97, C16orf54, C16orf89, C1GALT1C1L, C1QA, C1QB, C1QC, C1QTNF7, C1R, C1S, C1orf116, C1orf162, C1orf54, C1orf87, C2CD4B, C2orf76, C3, C3AR1, C3orf80, C4BPA, C4orf36, C6, C7, C9orf152, CA1, CA3, CAB39L, CABLES1, CACNA1C, CACNA1D, CACNA2D2, CACNA2D4, CALCRL, CALHM2, CALM2, CAMK2D, CAMK2N1, CAPN8, CAPNS2, CAPS, CAPSL, CARD16, CARD6, CASKIN2, CASP1, CASP12, CASP4, CASS4, CASZ1, CATSPERD, CATSPERG, CAVIN2, CBLN4, CBX7, CC2D2A, CCBE1, CCDC102B, CCDC121, CCDC122, CCDC146, CCDC152, CCDC17, CCDC170, CCDC191, CCDC57, CCDC60, CCDC80, CCL11, CCL13, CCL17, CCL18, CCL19, CCL2, CCL20, CCL21, CCL23, CCL3, CCL3L3, CCL4, CCL4L2, CCL5, CCL8, CCM2L, CCN1, CCNH, CCNL1, CCR1, CCR7, CCZ1B, CD14, CD160, CD2, CD209, CD226, CD247, CD27, CD274, CD28, CD300E, CD302, CD33, CD36, CD37, CD38, CD3D, CD3E, CD3G, CD4, CD40, CD40LG, CD47, CD48, CD5, CD52, CD53, CD6, CD63, CD69, CD7, CD74, CD79A, CD79B, CD82, CD86, CD8A, CD8B, CD96, CDC26, CDH16, CDH23, CDH5, CDHR1, CDHR3, CDHR4, CDKN2C, CDO1, CDS1, CEACAM5, CEACAM6, CEBPA, CEBPD, CELSR1, CES1, CES3, CFAP126, CFAP141, CFAP144, CFAP157, CFAP221, CFAP251, CFAP263, CFAP276, CFAP299, CFAP43, CFAP52, CFAP65, CFAP90, CFAP95, CFD, CFH, CFI, CGRRF1, CH25H, CHI3L2, CHN2, CHRDL1, CHRFAM7A, CIBAR2, CIDEC, CIITA, CIMAP1B, CIMAP3, CIMIP1, CIRSR, CITED2, CLCA1, CLCA4, CLDN18, CLDN5, CLEC10A, CLEC12A, CLEC14A, CLEC2B, CLEC7A, CLIC2, CLIC6, CLSTN2, CLSTN3, CLU, CLXN, CMA1, CMKLR1, CMTM8, CMYA5, CNGB3, CNNM1, COL10A1, COL4A3, COL6A3, COL6A5, COMMD6, COQ10B, COX14, COX7A1, CP, CPA3, CPEB1, CPM, CPQ, CPVL, CREBL2, CRHBP, CRISP3, CROCC2, CRTAC1, CRYBG3, CSRP1, CST3, CSTA, CSTB, CTSG, CTSH, CTSK, CTSO, CTSS, CTSW, CUTC, CWF19L2, CX3CL1, CXCL10, CXCL11, CXCL12, CXCL14, CXCL16, CXCL17, CXCL9, CXCR4, CYB5A, CYB5R1, CYBB, CYBRD1, CYGB, CYP1B1, CYP26B1, CYP2B6, CYP4F12, CYP7B1, CYRIA, CYTIP, DAAM1, DAD1, DAPK2, DAZAP2, DBI, DBX2, DCDC2B, DCN, DDIT3, DDX5, DDX60, DEFA5, DEFA6, DEFB1, DENND2D, DEPP1, DERL3, DGKB, DHRS12, DHRS2, DHRS3, DHRS7, DKK3, DLC1, DLL1, DLL4, DMBT1, DMGDH, DNAAF1, DNAAF6, DNAH12, DNAH6, DNAJA1, DNAJB1, DNER, DOK2, DPEP2, DPT, DPYD, DRAM2, DRC2, DRC3, DTWD1, DTX1, DUOX1, DUOXA1, DUSP1, DYDC2, DYNC2LI1, DYNLRB2, DYNLT5, ECHDC2, ECM2, ECSCR, EDEM1, EDN1, EDNRB, EEF1B2, EFCAB10, EFCC1, EFEMP1, EGFL7, EGFLAM, EGR1, EGR2, EHF, EIF1, EIF4A3, EIF4E3, EIF4EBP3, EIF5, ELAPOR1, ELAPOR2, ELF3, EMC2, EMID1, EMP1, EMP2, ENDOU, ENG, ENKUR, ENPEP, ENPP3, EPAS1, EPHA1, EPHX1, EPS15, ERAP2, ERICH2, ERICH3, ESD, ESRP1, ESRP2, ESYT3, ETFBKMT, ETFRF1, ETV1, EVI2A, EVI2B, EVPL, EXOC3L1, EXOC3L4, F11R, F13A1, F3, F8, FABP4, FABP6, FAIM, FAIM2, FAM107A, FAM133A, FAM13A, FAM13C, FAM149A, FAM167B, FAM184A, FAM209A, FAM20A, FAM216B, FAM228B, FAM47E, FAM81B, FAM86B1, FAS, FASN, FAU, FBLN5, FBP1, FCER1A, FCGR2B, FCGR3A, FCGRT, FCN3, FCRL6, FEZ1, FGF10, FGF14, FGF7, FGFR4, FGGY, FGL2, FHL1, FIBCD1, FILIP1L, FLI1, FLT3LG, FLT4, FMO1, FMO2, FMO3, FMO5, FOLR1, FOLR3, FOS, FOSB, FOXA1, FOXA2, FOXJ1, FPR3, FTH1, FTL, FUOM, FUT1, FXYD1, FXYD3, FXYD5, FYB1, FYCO1, G0S2, GADD45B, GALNT3, GAS6, GATA2, GBP1, GBP2, GBP3, GBP4, GCSAML, GDF10, GDPD3, GDPGP1, GGT5, GGT6, GHDC, GIMAP1, GIMAP2, GIMAP4, GIMAP6, GIMAP7, GIMAP8, GJA5, GKN1, GKN2, GLDN, GLP2R, GMFG, GNA14, GNG11, GNG2, GNLY, GPNMB, GPR135, GPR146, GPR171, GPR18, GPR183, GPR55, GPR65, GPX3, GRAMD2A, GRAMD2B, GRAP, GRHL2, GRIK4, GRK3, GSAP, GSN, GSTK1, GSTM5, GTF2B, GUCA2A, GZMA, GZMB, GZMH, GZMK, GZMM, H1-2, H2BC12, H3-3B, H4C8, HACD4, HAS2, HCAR1, HCST, HDC, HECW2, HES1, HEXIM1, HGF, HHEX, HID1, HLA-A, HLA-C, HLA-DMA, HLA-DMB, HLA-DOA, HLA-DOB, HLA-DPA1, HLA-DPB1, HLA-DQA1, HLA-DQA2, HLA-DQB1, HLA-DQB2, HLA-DRA, HLA-DRB1, HLA-DRB5, HLA-E, HLA-F, HNMT, HOATZ, HOPX, HOXA5, HOXA7, HOXB7, HPGD, HPGDS, HSD11B1, HSD11B2, HSD17B11, HSP90AA1, HSPA1A, HSPA1B, HSPA8, HSPB6, HTR2B, HYAL2, ICAM1, ICAM2, ICAM3, ICAM4, ICOS, ID2, ID3, IDO1, IER2, IER5, IFI16, IFI27, IFI27L2, IFI35, IFI44, IFIT1, IFIT2, IFIT3, IFITM1, IFITM2, IFITM3, IFNG, IFNGR1, IGFBP3, IGFBP5, IGFBP6, IGFBP7, IGIP, IGLL5, IGSF10, IKZF1, IKZF3, IL15, IL15RA, IL16, IL18BP, IL1B, IL20RA, IL23A, IL2RB, IL2RG, IL32, IL33, IL34, IL4I1, IL5RA, IL7R, IMMP2L, INMT, IPCEF1, IRAG2, IRAK4, IRF1, IRF9, ISCU, ITGA1, ITGAL, ITGB1BP1, ITGB6, ITIH5, ITK, ITM2B, IYD, IZUMO4, JAG2, JAM2, JAML, JCHAIN, JUN, JUNB, JUP, KANK2, KANK3, KBTBD3, KCND3, KCNJ15, KCNN3, KCNS3, KCTD12, KIAA0040, KIAA1755, KIF22, KITLG, KIZ, KLF2, KLF4, KLHDC1, KLRB1, KLRC1, KLRD1, KLRF1, KLRG1, KRCC1, KRT222, KRT25, KRT27, KRTCAP2, LACTB2, LAG3, LAIR1, LAMA2, LAMP3, LAMP5, LAP3, LAPTM4A, LAPTM5, LBP, LCK, LDHC, LDLRAD1, LEFTY1, LEKR1, LEPR, LGALS3, LGALS9, LGI3, LHFPL6, LHX6, LIFR, LILRB5, LIMA1, LIMCH1, LIPF, LIPH, LIPT1, LMBRD1, LMO2, LMO3, LMO7, LNP1, LONRF1, LPAR6, LPCAT1, LPL, LPXN, LRP1, LRP1B, LRRC2, LRRC34, LRRC36, LRRC46, LRRK2, LRRN2, LSMEM1, LSP1, LST1, LTB, LTK, LUM, LXN, LY6G5C, LY75, LY86, LY9, LY96, LYL1, LYPLAL1, LYRM9, LYST, LYVE1, MACF1, MAL, MAMDC2, MAN1C1, MAOB, MAP3K12, MAP3K5, MAP7, MAP7D3, MAPK10, MAPK3, MARCO, MCEE, MCEMP1, MEIS1, MFAP4, MFNG, MGAT4A, MGP, MGST1, MGST3, MICA, MILR1, MINDY4, MISP3, MITD1, MITF, MLKL, MLPH, MMP7, MMRN1, MMRN2, MNAT1, MOB3B, MORN5, MOXD1, MPC1, MPEG1, MPZL2, MR1, MRC1, MS4A1, MS4A2, MS4A6A, MS4A7, MS4A8, MSR1, MT-CO3, MT-CYB, MT-ND1, MT-ND2, MT-ND3, MT-ND4L, MT-ND5, MUC1, MUC4, MUSK, MX2, MXRA7, MYC, MYCT1, MYO5C, MYOC, MYZAP, MZB1, N4BP2L1, N4BP2L2, NAMPT, NAPSA, NAT8, NAV1, NBL1, NCALD, NCOR2, NCR3, NDRG2, NEBL, NEGR1, NEK5, NFASC, NFIL3, NFKBIZ, NFU1, NHERF2, NHSL2, NINJ2, NKD2, NKG7, NKX2-1, NKX3-2, NLRC5, NLRP3, NMI, NMNAT3, NMRK1, NMUR1, NNMT, NOTCH4, NOVA1, NPC2, NPIPA5, NPNT, NR1D2, NR1H3, NR2F1, NR2F2, NR3C1, NR3C2, NR4A1, NR4A2, NRP1, NSRP1, NTAN1, NUAK1, NUPR1, NWD1, NXF3, NXNL2, NXPH3, OAS1, OBP2A, ODAD1, OLFM4, OLFML1, OLR1, OMA1, OMD, OMG, OPTN, OSBPL7, OSMR, OSTF1, OVGP1, P2RX5, P2RX7, P2RY10, P2RY12, P2RY14, PALMD, PAMR1, PARP15, PARP9, PASK, PCDH1, PCDH12, PCDHB15, PCED1B, PCF11, PCGF1, PCYOX1, PDCD1LG2, PDE10A, PDE1A, PDE1B, PDE3B, PDE4A, PDE4C, PDE5A, PDLIM1, PEBP4, PECAM1, PER3, PEX3, PFDN5, PGA3, PGA5, PGC, PHACTR3, PHEX, PHF11, PHYHD1, PHYHIP, PID1, PIERCE1, PIGR, PIGZ, PIK3C2G, PIK3IP1, PILRA, PIN4, PIP4P2, PIR, PLA1A, PLA2G4C, PLA2G4F, PLA2G5, PLA2R1, PLAAT3, PLAAT4, PLAU, PLBD1, PLCG2, PLCXD3, PLEKHA4, PLEKHA6, PLEKHG2, PLEKHH2, PLIN1, PLIN5, PLPP1, PLSCR4, PLTP, PLVAP, PLXND1, PM20D1, PNPLA7, PNRC1, POLG2, PON3, POU2AF1, POU2AF3, POU6F1, PPARG, PPIL6, PPL, PPP1R10, PPP1R42, PPP2R5A, PPWD1, PRCD, PRCP, PRELP, PREX1, PREX2, PRICKLE1, PRKAA1, PRKCH, PRMT9, PROS1, PRR29, PRTFDC1, PRTG, PRX, PSMB10, PSMB8, PSMB9, PSME1, PSMG2, PTER, PTGDS, PTGER4, PTGES, PTGFR, PTGIR, PTGS2, PTPN22, PTPN6, PTPRB, PTPRC, PTPRN2, PTPRO, PYHIN1, QSOX1, RAB37, RAC2, RAI2, RAMP3, RAPGEF3, RAPGEF5, RARRES1, RARRES2, RASD1, RASGEF1B, RASGRF1, RASGRF2, RASGRP1, RASL11A, RASSF5, RASSF9, RBBP6, RBIS, RBM43, RBP5, REG1A, REG1B, REG3A, REM1, RERG, RET, REXO2, RFTN1, RGCC, RGS1, RGS13, RGS16, RGS2, RGS22, RHEX, RHOBTB2, RHOH, RHOJ, RHOV, RIIAD1, RIPOR3, RMDN2, RNASE1, RNASE4, RNF122, RNF125, RNF13, RNF144B, RNF207, RNF212, ROBO4, ROPN1L, ROS1, RP1, RPL10, RPL10A, RPL11, RPL12, RPL13A, RPL14, RPL18A, RPL19, RPL21, RPL22, RPL23A, RPL24, RPL26, RPL27, RPL27A, RPL30, RPL31, RPL32, RPL34, RPL35, RPL35A, RPL36, RPL36A, RPL36AL, RPL37, RPL37A, RPL38, RPL39, RPL41, RPL7, RPL9, RPLP0, RPLP1, RPLP2, RPP25, RPS11, RPS12, RPS13, RPS14, RPS15, RPS15A, RPS16, RPS17, RPS18, RPS19, RPS20, RPS21, RPS23, RPS24, RPS25, RPS26, RPS27, RPS27A, RPS27L, RPS28, RPS29, RPS3, RPS3A, RPS4X, RPS4Y1, RPS6, RPS8, RPS9, RRAGB, RSPH1, RSPH4A, RSPO3, RTP4, RWDD3, RXFP1, S100A13, S100A14, S100A3, S100A4, S100A6, SAMD9, SAMD9L, SAP18, SASH3, SAT1, SAXO2, SCARF1, SCD, SCGB1A1, SCGB1D2, SCGB1D4, SCGB2A1, SCIMP, SCIN, SCN7A, SCNN1A, SCNN1B, SCP2, SCPEP1, SDHD, SDR16C5, SEC22A, SEC62, SECISBP2L, SELENOM, SELENOP, SELP, SEMA3E, SEMA3G, SEMA4A, SEPTIN1, SERHL2, SERPINA3, SERPINB1, SERPINB9, SERPINF1, SERPING1, SETBP1, SFRP1, SFRP5, SFTA2, SFTPA1, SFTPA2, SFTPB, SFTPC, SFTPD, SGCE, SGF29, SGK3, SH2D2A, SH2D3C, SH3BGRL3, SH3D19, SHC3, SHF, SHROOM4, SIRPG, SIT1, SKAP1, SKAP2, SLC15A3, SLC16A2, SLC1A2, SLC22A31, SLC26A7, SLC26A9, SLC27A3, SLC2A3, SLC34A2, SLC35A1, SLC38A5, SLC40A1, SLC46A2, SLC51B, SLC6A14, SLC6A16, SLC6A4, SLC9A9, SLCO2A1, SLCO2B1, SLCO3A1, SLCO4C1, SLFN11, SLFN5, SLX9, SMAD6, SMARCA2, SMCO3, SMG6, SMIM19, SMIM22, SMIM29, SMPDL3A, SNED1, SNTB1, SNTN, SNX2, SNX25, SNX30, SOCS3, SOD1, SOD2, SOD3, SOX15, SOX17, SOX18, SP100, SP110, SP140, SP140L, SPAAR, SPAG8, SPARCL1, SPIB, SPINK4, SPMIP6, SPMIP8, SPN, SPNS2, SPOCK2, SPON1, SPON2, SPRY1, SPTBN1, SQOR, SRD5A2, SRGN, SRPX, SRSF5, SSPN, ST6GALNAC2, ST8SIA1, STAG3, STARD8, STAT1, STAT6, STEAP1, STEAP2, STING1, STK32A, STOML3, STPG1, STX17, SULT1A1, SUSD1, SUSD2, SUSD3, SVEP1, SYNE3, SYNPO, TACSTD2, TAGAP, TANK, TAP1, TAPBPL, TATDN3, TBC1D10C, TBC1D4, TBX19, TC2N, TCEAL7, TCF21, TCHH, TCIM, TEF, TEK, TEKT1, TEKT3, TENT5C, TESPA1, TEX14, TF, TFCP2L1, TFF3, TFPI, TG, TGM2, THEMIS, THEMIS2, THYN1, TIE1, TIGIT, TIMP1, TIMP3, TLCD4, TLR3, TLR5, TM4SF18, TM6SF1, TMBIM4, TMC4, TMC5, TMC6, TMC8, TMEM100, TMEM125, TMEM126B, TMEM135, TMEM140, TMEM156, TMEM163, TMEM176A, TMEM176B, TMEM178A, TMEM205, TMEM238, TMEM243, TMEM255B, TMEM267, TMEM273, TMEM35B, TMEM59, TMEM74B, TMEM86A, TMIGD2, TMOD2, TMPRSS2, TMSB4X, TNFAIP2, TNFAIP6, TNFRSF14, TNFRSF17, TNFSF10, TNFSF12, TNFSF13B, TNFSF9, TOMM7, TPO, TPPP, TPPP3, TPSAB1, TPSB2, TRAF3IP3, TRAFD1, TRAT1, TREX1, TRHDE, TRIM14, TRIM21, TRMT1L, TRPC6, TRPV2, TSHZ2, TSPAN1, TSPAN15, TSPAN8, TTN, TUBA4B, TULP2, TXLNB, TXNIP, TYRP1, U2AF1L4, UACA, UBA52, UBB, UBC, UBE2L6, UCP2, UGT2B4, UGT2B7, UNC5C, UQCRB, USHBP1, USP44, VAMP5, VCAM1, VEGFD, VIM, VIPR1, VLDLR, VMO1, VPREB3, VSIG10, VSIG4, VWA3A, VWA5A, VWF, WARS1, WASHC3, WBP2NL, WFDC2, WNT11, WWOX, WWP1, XAF1, XCL1, XCL2, ZAP70, ZBBX, ZC2HC1A, ZC3HAV1, ZCWPW1, ZDHHC11B, ZFP36, ZFP36L1, ZFP36L2, ZG16, ZNF106, ZNF181, ZNF331, ZNF487, ZNF519, ZNF665, ZNF831, ZNF844, ZRSR2, ZSCAN31
